Paper: PMC7672937
Source: Rummagene, which extracts columns of genes from supplementary tables. Genes are given as human symbols even where the study used another organism, and not in the table's order.

Column: 13148_2020_967_MOESM5_ESM.xlsx-Foglio1-Unnamed_22
Caption: epigenetic differences among hATTR patients, asymptomatic carriers of TTR mutations, and controls (Additional file **5**)  Additional file 5. Association of cg13139646 co-methylated CpG sites (Pearson’s r2 > 0.2) with i) carrier status (cases vs. controls), ii) disease status (cases vs. asymptomatic) and, iii) symptoms (AGE, ANS, CTS, EYE, GI, HEA, PNS). Information about cg probe (cgID), chromosome localization (CHR), position (POS), determination coefficient (Pearson’s r2), standardized regression coefficients (Reg. Coef.), p value (Pval), mapped gene (GENE), gene region (Genomic Region), are reported. AGE = age of onset; ANS = autonomic nervous system; CTS = carpal tunnel syndrome; EYE = ocular involvement; GI = gastrointestinal involvement; HEA = cardiac involvement; PNS = peripheral nervous system. Red and underlined text = significant results surviving Bonferroni correction. Red text = nominally significant results
Genes (8): B4GALT6 DSC2 DSC3 DSG2 DSG4 GAREM1 RNF125 TTR
